Paper: PMC11061372
Gene lists read by software from the paper's tables and supplementary files (Rummagene). Names were converted to human gene symbols, whatever the organism studied; row order is not kept.

Column: Table_1.xlsx-Sheet1-Unnamed_1; Table_1.xlsx-Sheet1-Unnamed_9
Genes (46): ABCA12 ADGRE3 ANPEP AQP9 C5AR1 CD163 CHSY1 CSF3R CSRNP1 CXCL8 CXCR2 DSE EGR3 FCGR2A FCGR3A FFAR2 FOS G0S2 GCA GK GLT1D1 HYCC2 IL1B IL1R2 ITGAX KCNJ2 LOC400499 MAGI2 MMP25 NCF2 NFE2 NHSL2 NTRK3 PGS1 PLAUR PROK2 PTGS2 PTPRE SELL SLC11A1 SLC8A1 SRGN THBS1 TREM1 TREML2 ZSWIM6

Column: Table_4.xlsx-Sheet1-Unnamed_1
Genes (337): A2M ABCA12 ABCA13 ABCA6 ABCA8 ABCC11 ABCC9 ACSM2A ACSM2B ACSS3 ACTN2 ADAM23 ADAMTSL1 ADGRE1 ADGRE3 ADGRG6 ADGRL4 ADH1B AFG1L AGBL3 AK7 ANKUB1 ANO4 ANO5 ANPEP AOX1 AQP9 AREG ARMC9 ARRDC4 ASB15 ATAD5 ATP6V0A4 ATP8B4 BAG1 BCL2A1 BRCA2 C5AR1 C6 C7 CACNB4 CADM1 CALB1 CALHM5 CCDC158 CCDC169 CD163 CD300A CDC20B CDH19 CDYL2 CENPE CEP135 CEP152 CEP43 CEP97 CHSY1 CLCA2 CLVS2 CMC2 CMYA5 CNTN6 COL17A1 COL6A6 COLGALT2 CORIN CPAP CPB2 CREG2 CSF3R CSRNP1 CTNNA2 CUBN CXCL8 CXCR2 CYP2E1 CYSLTR2 DAB1 DCC DGKB DIAPH3 DLGAP1 DNAH12 DNAH3 DNAL1 DSE DSG3 EBF2 ECT2L EFCAB5 EGLN3 EGR3 ELAVL4 ELMOD2 EPHA6 EPPIN ERG ESYT3 EXTL3 EYA1 FAM227A FAM234B FAP FCGR2A FCGR3A FCN1 FER1L5 FFAR2 FGF14 FLRT2 FOS FOSB FPR1 FPR2 FREM1 FRRS1L G0S2 GAD1 GADL1 GALC GCA GCNT1 GJC1 GK GLT1D1 GPLD1 GPM6A GPR158 GPR65 GREB1 GRIA4 GRID2 GRIN3A GRM7 HACD4 HBEGF HCK HELB HEPHL1 HMCN1 HRH1 HSD17B7 HYCC2 IFIT1 IGF2BP1 IGSF1 IL1B IL1R2 IL36RN IL5RA IQGAP3 ITGAX ITK JPH2 KCNA1 KCNH5 KCNJ2 KCNK12 KCNQ3 KIF20B KIF3A KLK7 KRT14 KRT17 KRT6A LAMA1 LAMA2 LAMA3 LEKR1 LIAS LIN7A LNPK LOC105379199 LOC400499 LPAR6 LRFN5 LRGUK LRRC7 LRRTM2 LRTM3 LVRN MAGI2 MCM9 METTL22 MFAP5 MGAT4C MMP10 MMP25 MOBP MPP4 MRC1 MSR1 MXD1 MYBPC1 MYEF2 MYLK MYO16 MYO18B MYO3A MYO3B NCAPG2 NCF2 NEK5 NELL2 NEMP1 NFE2 NFIL3 NHSL2 NIPSNAP3B NLRP3 NMNAT2 NOL4 NOS1 NOVA1 NPL NRAP NRCAM NRK NTRK2 NTRK3 NUBPL OPRM1 OR4K2 OR51L1 ORC4 OTOGL PADI2 PAH PAPPA2 PAX3 PCDH18 PCDHB1 PDE3A PDE3B PEX5L PGAP1 PGS1 PHLDB1 PKDREJ PLAUR PLD5 PMP22 PNLIPRP1 PPDPF PPP2R2C PREX2 PROK2 PRRX1 PRSS23 PRUNE2 PTGS2 PTPRE PTPRQ PTPRZ1 PZP RAPGEF4 RGS8 RNF150 ROR1 RPGRIP1L RPL13A RPS27A SAMSN1 SCLY SCN2A SCN7A SEC24C SEC61A2 SELL SEMA3C SEMA5A SEMA6A SERPINB2 SGCE SHOC1 SLC11A1 SLC17A4 SLC17A6 SLC1A3 SLC24A2 SLC25A48 SLC2A3 SLC35B4 SLC36A1 SLC36A4 SLC6A15 SLC6A20 SLC8A1 SLCO1A2 SMIM8 SORL1 SPAG17 SPHKAP SPRED1 SRGN ST18 STK32A SULF1 SVEP1 TAFA2 TBXAS1 TCP11L1 TDRD9 TECTA TEK TEX14 TG THBS1 TIMP3 TLR4 TMCO5A TMEM132B TMEM232 TMEM67 TNC TNFRSF1B TREM1 TREML2 TRHDE TRPM6 TTLL6 UBAP1L UNC5C USPL1 WBP2NL WDR64 XIRP2 XKR4 XYLB YARS1 ZC3H12C ZDHHC23 ZNF248 ZNF599 ZNF667 ZNF677 ZSWIM6

Column: Table_4.xlsx-Sheet1-Unnamed_9
Genes (337): A2M ABCA12 ABCA13 ABCA6 ABCA8 ABCC11 ABCC9 ACSM2A ACSM2B ACSS3 ACTN2 ADAM23 ADAMTSL1 ADGRE1 ADGRE3 ADGRG6 ADGRL4 ADH1B AFG1L AGBL3 AK7 ANKUB1 ANO4 ANO5 ANPEP AOX1 AQP9 AREG ARMC9 ARRDC4 ASB15 ATAD5 ATP6V0A4 ATP8B4 BAG1 BCL2A1 BRCA2 C5AR1 C6 C7 CACNB4 CADM1 CALB1 CALHM5 CCDC158 CCDC169 CD163 CD300A CDC20B CDH19 CDYL2 CENPE CEP135 CEP152 CEP43 CEP97 CHSY1 CLCA2 CLVS2 CMC2 CMYA5 CNTN6 COL17A1 COL6A6 COLGALT2 CORIN CPAP CPB2 CREG2 CSF3R CSRNP1 CTNNA2 CUBN CXCL8 CXCR2 CYP2E1 CYSLTR2 DAB1 DCC DGKB DIAPH3 DLGAP1 DNAH12 DNAH3 DNAL1 DSE DSG3 EBF2 ECT2L EFCAB5 EGLN3 EGR3 ELAVL4 ELMOD2 EPHA6 EPPIN ERG ESYT3 EXTL3 EYA1 FAM227A FAM234B FAP FCGR2A FCGR3A FCN1 FER1L5 FFAR2 FGF14 FLRT2 FOS FOSB FPR1 FPR2 FREM1 FRRS1L G0S2 GAD1 GADL1 GALC GCA GCNT1 GJC1 GK GLT1D1 GPLD1 GPM6A GPR158 GPR65 GREB1 GRIA4 GRID2 GRIN3A GRM7 HACD4 HBEGF HCK HELB HEPHL1 HMCN1 HRH1 HSD17B7 HYCC2 IFIT1 IGF2BP1 IGSF1 IL1B IL1R2 IL36RN IL5RA IQGAP3 ITGAX ITK JPH2 KCNA1 KCNH5 KCNJ2 KCNK12 KCNQ3 KIF20B KIF3A KLK7 KRT14 KRT17 KRT6A LAMA1 LAMA2 LAMA3 LEKR1 LIAS LIN7A LNPK LOC400499 LPAR6 LRFN5 LRGUK LRRC7 LRRTM2 LRTM3 LVRN MAGI2 MCM9 METTL22 MFAP5 MGAT4C MMP10 MMP25 MOBP MPP4 MRC1 MSR1 MXD1 MYBPC1 MYEF2 MYLK MYO16 MYO18B MYO3A MYO3B NCAPG2 NCF2 NEK5 NELL2 NEMP1 NFE2 NFIL3 NHSL2 NIPSNAP3B NLRP3 NMNAT2 NOL4 NOS1 NOVA1 NPL NRAP NRCAM NRK NTRK2 NTRK3 NUBPL OPRM1 OR4K2 OR51L1 ORC4 OTOGL PADI2 PAH PAPPA2 PAX3 PCDH18 PCDHB1 PDE3A PDE3B PEX5L PGAP1 PGS1 PHLDB1 PKDREJ PLAUR PLD5 PMP22 PNLIPRP1 PPDPF PPP2R2C PREX2 PROK2 PRRX1 PRSS23 PRUNE2 PTGS2 PTPRE PTPRQ PTPRZ1 PZP RAPGEF4 RGS8 RNF150 ROR1 RPGRIP1L RPL13A RPS27A SAMSN1 SCLY SCN2A SCN7A SEC24C SEC61A2 SELL SEMA3C SEMA5A SEMA6A SERPINB2 SGCE SHOC1 SLC11A1 SLC17A4 SLC17A6 SLC1A3 SLC24A2 SLC25A48 SLC2A3 SLC35B4 SLC36A1 SLC36A4 SLC6A15 SLC6A20 SLC8A1 SLCO1A2 SMIM8 SORL1 SPAG17 SPHKAP SPRED1 SRGN ST18 STK32A SULF1 SVEP1 TAFA2 TBC1D7 TBXAS1 TCP11L1 TDRD9 TECTA TEK TEX14 TG THBS1 TIMP3 TLR4 TMCO5A TMEM132B TMEM232 TMEM67 TNC TNFRSF1B TREM1 TREML2 TRHDE TRPM6 TTLL6 UBAP1L UNC5C USPL1 WBP2NL WDR64 XIRP2 XKR4 XYLB YARS1 ZC3H12C ZDHHC23 ZNF248 ZNF599 ZNF667 ZNF677 ZSWIM6

Column: Table_6.xlsx-Sheet1-Unnamed_1
Genes (451): ABCA1 ABCA12 ABCC4 ABHD5 ABL2 ACSL4 ADAM17 ADAM19 ADGRE2 ADGRE3 ADGRE5 ADGRV1 AGO4 AHCYL1 AKNA AMPD2 ANKLE2 ANPEP AP3B1 APOBR AQP9 AREL1 ARF3 ARHGAP25 ARID4A ARIH1 ATG16L2 ATM ATP13A3 ATP6V1A ATXN1 BACH1 BCAS3 BMAL1 BRAF BRD8 BTG2 C5AR1 C9orf72 CACNA1E CARD8 CASP8 CCDC57 CCDC82 CCNH CCNL1 CCNT2 CCR1 CD163 CD46 CD47 CD53 CD59 CD93 CDCP1 CELF2 CEMIP2 CEP350 CHD8 CHSY1 CHURC1 CLEC4E CMTM6 CNOT2 CNTRL COA1 COP1 COPB1 COPB2 CPPED1 CR1 CREB1 CREB5 CSF2RB CSF3R CSRNP1 CTC1 CXCL1 CXCL16 CXCL8 CXCR2 CYLD CYP4F3 CYRIB CYTIP DDX60L DENND3 DENND4A DENND5A DIP2A DMXL2 DNHD1 DNMBP DNTTIP2 DOCK11 DOCK2 DOCK4 DOCK5 DROSHA DSE DST DYRK1A DYSF EDEM1 EGR1 EGR3 ELP1 EPG5 EPS15L1 EPS8 ERN1 ERV3-1 EVI2B EVI5 EYA3 F5 FAR1 FBXO11 FBXO38 FCGR2A FCGR3A FCGR3B FFAR2 FGD4 FGR FKBP5 FNIP1 FOS FRMD4B G0S2 GAB1 GAB2 GBP2 GBP5 GCA GIMAP4 GIT2 GK GLG1 GLT1D1 GNAI3 GPATCH2L GPCPD1 GRAMD1A GRAMD1B GRIN2B GSK3B GSPT1 GSR HCAR2 HDAC4 HECTD4 HIP1 HIPK1 HOPX HSD17B4 HYCC2 IFIT2 IFITM2 IFNGR1 IFRD1 IFT172 IGF1R IL1B IL1R2 IL1RAP IL4R IL6R IQGAP2 IRAG1 IRAK3 IREB2 ISG20 ITGA5 ITGAM ITGAX ITM2B ITSN2 JADE1 JAK1 JAK2 JAML KAT6A KCNJ15 KCNJ2 KDM5A KDM7A KIAA0040 KIF1B KIF21B KLF7 KLHL2 LAMP2 LAPTM5 LBR LCP1 LCP2 LMAN1 LMNB1 LMTK2 LOC400499 LRG1 LTA4H LTN1 LYST MAGI2 MANBA MAP3K5 MAPK14 MARCHF6 MARK3 MAST3 MBD6 MBP MDM4 MED1 MED12 MEFV MFN1 MIA2 MICAL3 MKLN1 MKNK1 MLKL MMP25 MNDA MON1B MON2 MR1 MUC3A MYO1F MYO9A N4BP2L2 NABP1 NAMPT NASP NBEA NCF2 NCKAP1L NCOA1 NCSTN NEB NEDD9 NEK7 NFAM1 NFE2 NFE2L2 NFKB2 NHSL2 NMI NOTCH1 NPC1 NPTN NTRK3 NUAK2 NUCB1 NUP153 OGFRL1 OTUD5 P2RY13 PBXIP1 PCM1 PCNX1 PCSK5 PCSK7 PDIA3 PDZD2 PECAM1 PELI2 PGGHG PGS1 PHACTR1 PHF20 PIAS1 PIK3AP1 PIK3CG PIK3R5 PIKFYVE PLA2R1 PLAT PLAUR PLCB2 PLEK PLEKHG3 PLXNC1 PNPLA8 POU2F1 PPM1G PPP1R12B PPP1R21 PRKCB PRMT2IP PROK2 PRPF38B PRRG4 PSPC1 PTBP3 PTGS2 PTPN12 PTPRE PTPRJ PXN PYGL R3HDM2 RAB8B RAC2 RAF1 RALGAPA1 RAPGEF2 RARRES1 RASA2 RASSF2 RASSF3 RBPJ RCOR1 REPS2 RESF1 RGS2 RHOT1 RIGI RIPOR2 RIT1 RLF RLIM RNASEH2B RNF24 RPL32 RPL6 RPRD2 RPS6KA5 RUBCNL SCFD1 SEL1L3 SELL SELPLG SF3B3 SFT2D2 SHPRH SKAP2 SLA SLC11A1 SLC12A1 SLC12A6 SLC12A9 SLC16A3 SLC20A1 SLC25A37 SLC25A44 SLC26A4 SLC35A3 SLC35E3 SLC60A2 SLC7A2 SLC8A1 SLCO3A1 SMAP2 SMCHD1 SMG5 SMG6 SND1 SNX27 SOCS3 SP3 SPG11 SRD5A3 SRGN SRPK2 SSH1 SSR1 ST6GAL1 STAG2 STAT5B STK10 STK38L STS STX3 SUN2 SUPT6H SYK TACC1 TANK TAOK2 TASOR2 TBC1D1 TBC1D15 TCAIM TCERG1 TDP2 TECPR2 TFG TGFBR1 THBS1 TLR1 TLR2 TMCC3 TMED5 TMEM154 TMEM165 TMEM71 TMF1 TNFRSF1A TNFSF14 TNKS2 TNRC6B TOP2B TOX4 TRA2A TRAF3IP3 TRAPPC9 TREM1 TREML2 TRIM25 TRIO TRPM7 TSPAN14 TTC17 UBE2H UBE4B UBN1 UBQLN1 UBR1 UBTF UBXN2B UHMK1 USP53 VCAN VCPIP1 VNN2 WAC WAS WASHC4 WDFY3 WDFY4 WDR33 WEE1 WIPF1 XAF1 XRCC6 XRN1 YIPF4 YTHDF3 ZC3H7A ZEB2 ZFYVE16 ZNF200 ZNF407 ZNF445 ZNF493 ZNF641 ZSWIM6 ZSWIM8

Column: Table_6.xlsx-Sheet1-Unnamed_9
Genes (452): ABCA1 ABCA12 ABCC4 ABHD5 ABL2 ACSL4 ADAM17 ADAM19 ADGRE2 ADGRE3 ADGRE5 ADGRV1 AGO4 AHCYL1 AKNA AMPD2 ANKLE2 ANPEP AP3B1 APOBR AQP9 AREL1 ARF3 ARHGAP25 ARID4A ARIH1 ATG16L2 ATM ATP13A3 ATP6V1A ATXN1 BACH1 BCAS3 BMAL1 BRAF BRD8 BTG2 C5AR1 C9orf72 CACNA1E CARD8 CASP8 CCDC57 CCDC82 CCNH CCNL1 CCNT2 CCR1 CD163 CD46 CD47 CD53 CD59 CD93 CDCP1 CELF2 CEMIP2 CEP350 CHD8 CHSY1 CHURC1 CLEC4E CMTM6 CNOT2 CNTRL COA1 COP1 COPB1 COPB2 CPPED1 CR1 CREB1 CREB5 CSF2RB CSF3R CSRNP1 CTC1 CXCL1 CXCL16 CXCL8 CXCR2 CYLD CYP4F3 CYRIB CYTIP DDX60L DENND3 DENND4A DENND5A DIP2A DMXL2 DNHD1 DNMBP DNTTIP2 DOCK11 DOCK2 DOCK4 DOCK5 DROSHA DSE DST DYRK1A DYSF EDEM1 EGR1 EGR3 ELP1 EPG5 EPS15L1 EPS8 ERN1 ERV3-1 EVI2B EVI5 EYA3 F5 FAR1 FBXO11 FBXO38 FCGR2A FCGR3A FCGR3B FFAR2 FGD4 FGR FKBP5 FNIP1 FOS FRMD4B G0S2 GAB1 GAB2 GBP2 GBP5 GCA GIMAP4 GIT2 GK GLG1 GLT1D1 GNAI3 GPATCH2L GPCPD1 GRAMD1A GRAMD1B GRIN2B GSK3B GSPT1 GSR HCAR2 HDAC4 HECTD4 HIP1 HIPK1 HOPX HSD17B4 HYCC2 IFIT2 IFITM2 IFNGR1 IFRD1 IFT172 IGF1R IL1B IL1R2 IL1RAP IL4R IL6R IQGAP2 IRAG1 IRAK3 IREB2 ISG20 ITGA5 ITGAM ITGAX ITM2B ITSN2 JADE1 JAK1 JAK2 JAML KAT6A KCNJ15 KCNJ2 KDM5A KDM7A KIAA0040 KIF1B KIF21B KLF7 KLHL2 LAMP2 LAPTM5 LBR LCP1 LCP2 LMAN1 LMNB1 LMTK2 LOC400499 LRG1 LTA4H LTN1 LYST MAGI2 MANBA MAP3K5 MAPK14 MARCHF6 MARK3 MAST3 MBD6 MBP MDM4 MED1 MED12 MEFV MFN1 MIA2 MICAL3 MKLN1 MKNK1 MLKL MMP25 MNDA MON1B MON2 MR1 MUC3A MYO1F MYO9A N4BP2L2 NABP1 NAMPT NASP NBEA NCF2 NCKAP1L NCOA1 NCSTN NEB NEDD9 NEK7 NFAM1 NFE2 NFE2L2 NFKB2 NHSL2 NMI NOTCH1 NPC1 NPTN NTRK3 NUAK2 NUCB1 NUP153 OGFRL1 OTUD5 P2RY13 PBXIP1 PCM1 PCNX1 PCSK5 PCSK7 PDIA3 PDZD2 PECAM1 PELI2 PGGHG PGS1 PHACTR1 PHF20 PIAS1 PIK3AP1 PIK3CG PIK3R5 PIKFYVE PLA2R1 PLAT PLAUR PLCB2 PLEK PLEKHG3 PLXNC1 PNPLA8 POU2F1 PPM1G PPP1R12B PPP1R21 PRKCB PRMT2IP PROK2 PRPF38B PRRG4 PSPC1 PTBP3 PTGS2 PTPN12 PTPRE PTPRJ PXN PYGL R3HDM2 RAB8B RAC2 RAF1 RALGAPA1 RAPGEF2 RARRES1 RASA2 RASSF2 RASSF3 RBPJ RCOR1 REPS2 RESF1 RGS2 RHOT1 RIGI RIPOR2 RIT1 RLF RLIM RNASEH2B RNF24 RPL32 RPL6 RPRD2 RPS6KA5 RUBCNL SCFD1 SEL1L3 SELL SELPLG SF3B3 SFT2D2 SHPRH SKAP2 SLA SLC11A1 SLC12A1 SLC12A6 SLC12A9 SLC16A3 SLC20A1 SLC25A37 SLC25A44 SLC26A4 SLC35A3 SLC35E3 SLC60A2 SLC7A2 SLC8A1 SLCO3A1 SMAP2 SMCHD1 SMG5 SMG6 SND1 SNX27 SOCS3 SP3 SPG11 SRD5A3 SRGN SRPK2 SSH1 SSR1 ST6GAL1 STAG2 STAT5B STK10 STK38L STS STX3 SUN2 SUPT6H SYK TACC1 TANK TAOK2 TASOR2 TBC1D1 TBC1D15 TCAIM TCERG1 TDP2 TECPR2 TFG TGFBR1 THBS1 TLR1 TLR2 TMCC3 TMED5 TMEM154 TMEM165 TMEM71 TMF1 TNFRSF1A TNFSF14 TNKS2 TNRC6B TOP2B TOX4 TRA2A TRAF3IP3 TRAPPC9 TREM1 TREML2 TRIM25 TRIO TRPM7 TSPAN14 TTC17 UBE2H UBE4B UBN1 UBQLN1 UBR1 UBTF UBXN2B UHMK1 USP53 VCAN VCPIP1 VNN2 WAC WAS WASHC4 WDFY3 WDFY4 WDR33 WEE1 WIPF1 XAF1 XRCC6 XRN1 YIPF4 YTHDF3 ZC3H7A ZEB2 ZFYVE16 ZNF117 ZNF200 ZNF407 ZNF445 ZNF493 ZNF641 ZSWIM6 ZSWIM8
